Paper: PMC8451140
Gene lists read by software from the paper's tables and supplementary files (Rummagene). Names were converted to human gene symbols, whatever the organism studied; row order is not kept.

Column: 13046_2021_2091_MOESM11_ESM.doc-2-COL1A2
Caption: the antibodies and reagents used in the present study is provided in supplementary Tables **1**  Additional file 11: Supplementary Table 1. Details on the antibodies used in the present study. Supplementary Table 2. Details on the reagents used in the present study. Supplementary Table 3. Individual Genes Used for Analysis of GSE30587 and GSE2109. Supplementary Table 4. Patient characteristics used in Fig. 1. Supplementary Table 5. Patient characteristics related to Fig. 3. Supplementary Table 6. Patient characteristics related to Fig. 4. Supplementary Table 7. Patient characteristics related to Fig. 5. Supplementary Table 8. Patient characteristics related to supplementary Fig. 2
Genes (7): COL4A1 COL5A1 COL2A1 COL3A1 COL11A1 COL24A1 COL27A1
